Paper: PMC5795606
Gene lists read by software from the paper's tables and supplementary files (Rummagene). Names were converted to human gene symbols, whatever the organism studied; row order is not kept.

Column: sensors-18-00010.nxml--Type
Caption: rates with Euclidian distance and Cosine correlation coefficient are shown in Table 3 and **Table 4**  Recognition rate with Cosine correlation coefficient distanceG1G2G3G4G5G6G7G8G9G10
Genes (6): BAG6, MSH5, CLIC1, GPANK1, PRB3, C6orf47
